Source: Rummagene, which extracts columns of genes from supplementary tables. Genes are given as human symbols even where the study used another organism, and not in the table's order.

Genes (562): A1BG ABHD2 ABHD3 ACBD5 ACSL3 ADAR AGFG1 ALDH6A1 ALKBH2 ANAPC11 ANKRD36C AP2B1 AP2S1 APAF1 API5 APPBP2 ARL16 ARL2BP ASCL2 ATF5 ATP5F1E ATP5PD ATP6V0E2 ATP6V1C1 ATP9A B2M B4GALT5 BAMBI BAX BCAM BCAS4 BDH1 BEX3 BLTP2 BOD1L1 BRAT1 BRI3 BST2 C12orf75 C19orf81 C2CD4A C8orf33 C8orf82 C9orf40 CA12 CACYBP CALM1 CAPN7 CCDC137 CCDC43 CCDC47 CCDC57 CCDC88C CCND1 CCNY CD47 CD55 CD9 CDC42EP4 CDKN3 CERS2 CFAP97 CFD CHMP4C CHPT1 CISD3 CKAP5 CKB CKS1B CLTA CLTC CNOT10 COBLL1 COIL COL9A2 COLGALT1 COMMD4 COMMD5 COPRS COQ6 COX11 COX6C CPNE3 CRABP2 CRBN CREBBP CSNK1D CSTA CTNNAL1 CTNNBL1 CTPS2 CTR9 CTSH CTSL CXCL17 CYB561D2 CYTH2 DBI DCAF13 DCAF7 DCK DCXR DDX42 DDX5 DHRSX DHX40 DLG3 DLG5 DNAJA4 DNAJC1 DNAJC13 DNM1L DNMT1 DNPH1 DSG2 DTX3L DUS1L DYNC2LI1 DYNLL2 EBAG9 ECHDC3 ECHS1 EEA1 EEF1D EFR3A EFTUD2 EGFL7 EHF EID2 EIF2AK2 EIF2B2 EIF4A3 ELAPOR1 ELP2 EMC2 ENAH ENC1 ENDOG ENDOV ENTPD5 EPB41L5 EPS8L2 ERAL1 ERH ERO1B ESCO1 ETV6 EVA1B EXOC7 FADD FADS1 FAM107B FAM220A FBXO3 FBXO6 FBXO9 FCGRT FOXK2 FTL FTSJ3 FUNDC2 FUOM G6PC3 GADD45B GALK1 GALNT1 GAMT GATA3 GLI4 GLO1 GNAS GNG5 GP2 GPATCH2 GPATCH8 GPCPD1 GPRC5C GPS1 GPX4 GRB2 GSDMD GSK3B GSTZ1 GTF3C1 GUCY1B1 H1-2 H2AJ H2BC21 H2BC5 H3-3A H3-3B HBB HEBP1 HES6 HINT1 HLA-DMA HMCES HNRNPU HPF1 HRAS HSBP1L1 HSP90AA1 HSP90AB1 HSPB1 ID2 IFI35 IFI6 IFT54 IGSF8 IMMP1L IMPACT INO80 IRF1 IRF7 IRX5 ISCA2 ISYNA1 IVNS1ABP JMJD4 JOSD2 JPT1 JUND KCTD3 KIAA1217 KIDINS220 KIF21A KIF2A KIFAP3 KPNA2 LAMTOR2 LAMTOR5 LARP4B LCN2 LGALS1 LLGL2 LMF1 LMTK3 LPGAT1 LRBA LRIF1 LRRC14 LRRC26 LRRC45 LRWD1 LY6E LYZ LZIC MAN2A2 MAP4 MAP9 MAST4 MBD2 MBOAT7 MDK MDM2 MED13 MED16 MESP1 METAP1 METTL23 METTL26 METTL2A METTL6 MFSD11 MIB1 MICA MIDEAS MIOS MIS18A MOB2 MPND MPP7 MPZL1 MRM2 MRPL13 MRPL58 MRPS23 MRPS7 MSH6 MSI2 MT-ATP6 MTOR MTUS1 MXD4 MYL6 MZT2A MZT2B NAAA NAE1 NAP1L4 NAXE NBN NDRG2 NDUFA13 NDUFAF8 NEDD4L NELFCD NFE2L1 NFKBIA NGLY1 NHERF1 NIBAN1 NICOL1 NME1 NOC4L NOLC1 NOP14 NOXO1 NPC2 NPLOC4 NSD2 NSRP1 NT5C NT5C3B NTAQ1 NUCB2 NUDCD1 NUDT1 NUDT14 NUDT16 NUFIP2 OAS1 OAT OGFOD3 OPTN ORMDL3 OSBPL1A OXLD1 OXR1 PARD3 PARM1 PARP10 PARP14 PARP9 PCGF5 PCYT2 PDE8A PER2 PGAP2 PHB2 PHLDA1 PHYH PIK3R1 PITRM1 PLAAT3 PLAAT4 PLEC PLEKHA3 PLEKHS1 PLPP2 PNPO POLR2L POMGNT1 PPDPF PPFIBP1 PPIA PPIC PPIF PRPSAP1 PRRC2C PRRT3 PRXL2A PSEN1 PSMB3 PSMC5 PSMD11 PSMD12 PSME1 PSME2 PTK2 PTMA PTP4A2 PTRH2 PUF60 PXMP2 PXMP4 PYCR3 PYROXD1 QDPR RAB18 RAB28 RAC3 RAD18 RAD21 RAD51C RAP1A RARRES1 RBM17 RBMX2 RCN1 RCOR1 RCOR3 REL REX1BD RFC1 RFK RFNG RIDA RNASEH2C RNF135 RNF169 RNF213 RNH1 ROCK1 RPL13A RPL17 RPL19 RPL23A RPL28 RPL30 RPL8 RPLP1 RPP38 RPS19 RPS2 RPS24 RPS6KB1 RPUSD3 RRM2B S100A11 SAMD12 SAYSD1 SCAND1 SCCPDH SCPEP1 SCRIB SCRN3 SEC11C SEC14L1 SEC24B SELENOW SEPTIN11 SEPTIN9 SERINC5 SFXN4 SH3BGRL SH3BP4 SHISA5 SHOC2 SIGIRR SIL1 SIX1 SKA2 SKAP2 SKIL SLC12A7 SLC25A10 SLC25A24 SLC25A28 SLC25A39 SLC33A2 SLC39A4 SLC39A6 SMAD2 SMARCE1 SMC4 SNF8 SNRNP25 SNX6 SORD SOX9 SPIRE1 SQLE SRI STAM STAT3 STEAP1 STEAP4 STK3 SUMO2 SUPT4H1 SVIL SYNJ2BP TACO1 TAF10 TARS3 TATDN1 TBCD TCEAL1 TCEAL3 TCEAL4 TCF3 TCHP THAP12 TIMP2 TJP3 TK1 TLCD1 TLN1 TM4SF1 TM7SF2 TMC4 TMED10 TMEM147 TMEM205 TMEM218 TMEM238 TMEM54 TMEM97 TMPO TMSB10 TOM1L1 TOMM34 TPGS2 TPM3 TRAF4 TRAF5 TRIM25 TRIM37 TRIM44 TRNT1 TRPM4 TRPM7 TSEN54 TUBB2A TUT4 TXNL4A TYSND1 U2SURP UBA2 UBA5 UBA52 UBB UBE2S UBTF UCP2 UMPS UNC119 UNC13B UPF2 UQCRB VAPB VCF1 VCF2 VGLL4 VIM VMA21 VPS13C VPS35 VPS4B WDR45B WFDC2 WHAMM XPC XRCC1 YARS2 YLPM1 YPEL2 YWHAZ ZFPM1 ZFTRAF1 ZFX ZG16B ZHX1 ZNF217 ZNF431 ZNF580 ZNF587 ZNF7 ZNF704 ZNF706 ZNF714
Column: DataSheet_4.csv--x
Caption: Click here for additional data file

Genes (693): ABCA1 ABCA6 ACACB ACIN1 ADAMTS10 ADAMTS4 ADAMTS6 ADARB1 ADGRA2 ADNP AEBP1 AFDN AGO4 AGRN AHNAK AKAP13 AKAP9 ALG13 ANGPTL4 ANKRD10 ANKRD11 ANKRD12 ANKRD36 ANKRD36B ANKRD36C ANKRD50 ANO1 ANTXR1 APC APOL1 APOL3 APOL6 ARGLU1 ARHGAP21 ARHGAP23 ARHGEF19 ARHGEF6 ARID1B ARID4B ARL4C ASPN ASXL1 ATAD2B ATF5 ATG14 ATP8B2 ATP9B ATRX ATXN1 ATXN2 AZIN2 BAHCC1 BAZ1A BAZ2B BBS9 BCLAF1 BDP1 BGN BHLHE40 BMP2 BMPR2 BRD10 BRD2 BRWD3 BTBD19 BTG2 C1QTNF6 C2CD5 CA5B CALM1 CASKIN2 CD200 CD55 CDC42SE1 CDH11 CDK11A CDK11B CDK12 CDK13 CDK17 CDKN1C CEMIP2 CENATAC CENPL CEP162 CEP78 CEP85L CGAS CHD1 CHD6 CHD9 CHN1 CLASP2 CLEC2D CLK1 CMKLR1 CNRIP1 CNTLN COBLL1 COG2 COL10A1 COL11A1 COL14A1 COL15A1 COL16A1 COL18A1 COL1A1 COL1A2 COL3A1 COL4A1 COL4A2 COL5A1 COL5A2 COL5A3 COL8A1 COL8A2 COMP CPT1A CRAMP1 CREBBP CRIP1 CRISPLD2 CRYZ CSKMT CSPG4 CTCF CTDSPL2 CTHRC1 CTNNB1 CTR9 CXCL12 CYGB CYTH1 CYTH3 DAB2IP DCAF5 DCN DDAH2 DDX17 DDX21 DDX3X DDX5 DIS3L2 DNAAF9 DNAJB1 DNM1 DNMT3A DOCK4 DYNC1I2 DYNC2I1 ECM2 EDNRA EEIG2 EIF4A3 EIF4G3 ELF2 ELK3 EML3 EMP1 ENPP1 ENTPD1 ENTPD5 EOGT EP300 EPB41L2 EPC1 ERAP2 ERBIN ESYT2 ETS1 ETV3 ETV6 EWSR1 EXOSC6 FAAP100 FAM107B FAM133B FAM13B FAM168A FAM241A FAT4 FBLN2 FBN1 FBXW7 FCHO2 FGD6 FKBP5 FLCN FLNB FLRT2 FMNL3 FMOD FMR1 FOS FOSB FOXN3 FOXO1 FOXP1 FRMD4B FRMD6 FRY FRYL FUS FXYD6 FZD8 GAB1 GABBR1 GADD45B GALNT10 GAS7 GASK1B GATA3 GCC2 GHR GIGYF1 GLG1 GLT8D2 GNAS GNB4 GOLGA8A GOLGB1 GOLIM4 GPCPD1 GPNMB GPRC5A GPS2 GPX7 GRB10 GSTA4 GTF2I H2AC20 H3-3A H3-3B HAPSTR1 HAUS3 HBEGF HDAC4 HERC2 HES1 HES4 HEXIM1 HGF HIC1 HIPK1 HIVEP1 HLA-DRA HLA-DRB1 HLA-F HLX HMGB1 HMGN2 HNRNPA2B1 HNRNPD HNRNPH1 HNRNPL HNRNPM HNRNPU HOXC4 HP1BP3 HSP90AA1 HSP90AB1 HSPA1A HSPA1B HSPG2 HSPH1 HYAL2 ICE1 ID1 ID2 ID3 IER2 IER5L IFFO2 IFI16 IFI44L IFIT2 IFT172 IL32 INSR INTU IQGAP1 IQSEC1 IRF1 IRF2BP2 IRF9 ISG15 ITGBL1 ITPR1 ITPR2 ITSN1 IVNS1ABP JDP2 JMJD1C JUN JUNB JUND KALRN KANSL1L KAZN KDM2A KDM6A KIAA1217 KLF10 KLF13 KLF2 KLF4 KLF7 KMT5B LAMA4 LAMB1 LAMP5 LCAT LDB1 LDLRAD4 LEF1 LIMCH1 LINGO1 LMAN2L LMNA LMO2 LNPEP LRFN4 LRMDA LRRC15 LRRC42 LRRC75A LRRCC1 LSMEM1 LTBP1 LTBP2 LUM LUZP1 LYZ MACF1 MAFB MAGI3 MAML2 MAN1A2 MAP3K4 MAP4 MAP4K5 MARCKS MAST4 MBD6 MBNL1 MBNL2 MCC MCL1 MCU MDFI MDK MDM4 MED13 MED13L MEF2A MEF2C MEF2D MFAP2 MGP MICAL3 MIER1 MIS18BP1 MLLT1 MLLT6 MMP11 MMP14 MSANTD2 MSN MSX1 MT-ATP8 MT1M MTERF1 MX1 MX2 MXRA5 MXRA8 MYADM MYH9 MYLIP MYO15B MYO9A MYSM1 NAA40 NAIP NASP NAV2 NBPF11 NBPF14 NBPF19 NBPF26 NCOA1 NCOA2 NCOR2 NDN NDUFA13 NECTIN1 NES NET1 NFIA NFKB1 NGRN NKTR NOTCH1 NPIPB5 NR4A1 NREP NRIP1 NRP2 NTRK2 NUCKS1 NUCLEOLIN NUDT4 NXF1 OLFML2B OMD OSBPL10 OSBPL9 PALLD PAPPA PARD3 PARD6G PARP14 PARP6 PAXBP1 PBX3 PCMTD2 PCNT PCNX2 PCOLCE PDCD4 PDK4 PDS5A PEAK1 PECAM1 PHACTR4 PHF14 PHKB PHLDB1 PIK3R1 PIP4K2A PKN2 PLCG2 PLEC PLEKHA4 PLPP3 PLSCR1 PLXDC1 PLXDC2 PLXNA2 PMEPA1 PODNL1 POLG2 POSTN PPP1R10 PPP1R14A PPP1R15A PPP1R15B PPP1R3B PRELP PRKAB1 PRKACA PRKCH PRKG1 PRKX PRP4K PRRX1 PSMD9 PTGFRN PTMA PTPRD PTPRG PWWP2A PXDN RAB11FIP3 RAB12 RAB31 RANBP10 RAPGEF2 RAPGEF4 RASAL2 RASGEF1B RBM25 RBM3 RBM39 RBM5 RBMS3 RC3H1 RCOR1 RDX REL RESF1 REV1 RGPD5 RHOB RIGI RILPL1 RIMKLB RIN2 RMND5A RND3 RNF144A RNF152 RNF168 RNF19B RNF213 RPL17 RPS17 RRBP1 RUFY3 RUNX1 RUNX1T1 RUNX2 S1PR1 SAMD9 SAMD9L SAMHD1 SDC1 SEMA4A SENP6 SENP7 SERPINF1 SERPINH1 SERTAD4 SETBP1 SETD2 SF3B1 SFPQ SFT2D2 SGIP1 SGPL1 SH3D19 SH3PXD2A SHOX2 SIK3 SIRAL2 SIX1 SKI SKIL SLC29A1 SLC2A3 SLC44A2 SLIT2 SLK SLTM SMAD6 SMAD7 SMARCA2 SMC1A SMC4 SMC6 SMG1 SMIM10 SOBP SOCS1 SOCS3 SON SOX4 SP110 SPACA6 SPARC SPARCL1 SPATS2L SPECC1 SPEN SPOCK1 SPTAN1 SPTY2D1 SREK1 SRGAP2 SRGAP2C SRSF11 SRSF3 SRSF6 SSPN ST3GAL1 STAG1 STAG2 STAT3 STT3B SULF1 SULF2 SYNE1 SYNE2 SYNE3 TAF1 TAMALIN TAOK1 TARBP1 TASOR2 TBC1D2B TBC1D9B TCF12 TCF4 TCF7L1 TCF7L2 TDRD3 TET2 TFDP2 TGIF2 TIA1 TIAL1 TIMP2 TIPARP TJP1 TLE3 TMEM150C TMEM176B TMEM204 TMEM64 TNFAIP2 TNK2 TNRC18 TNRC6A TNRC6B TNRC6C TNS1 TNS2 TNS3 TOB1 TOB2 TP53 TP53I3 TPM1 TRA2A TRA2B TRANK1 TRAPPC8 TRIM24 TRIO TRPC1 TSC22D2 TSC22D3 TSHZ2 TSPAN13 TSPAN15 TSPYL2 TUBA1A TULP4 UACA UBA7 UBE2Q2 UBE2V1 UBR2 UBR3 UNC5B UPF2 USPL1 UTRN UVSSA VCAN VEZT VIM VTI1A VWA1 WASF2 WDR37 WNT5B WRN WSB1 WWC2 WWC3 XAF1 XPO1 XRRA1 YWHAZ ZBTB20 ZBTB37 ZBTB7C ZC3H8 ZCCHC8 ZEB1 ZFAND5 ZFHX3 ZFHX4 ZFP36 ZFP36L1 ZFP36L2 ZFYVE16 ZMYND8 ZNF106 ZNF117 ZNF276 ZNF362 ZNF43 ZNF462 ZNF503 ZNF532 ZNF641 ZNF704 ZNF708 ZNF790 ZNF844 ZNG1A
Column: DataSheet_2.csv--x
Caption: Click here for additional data file

Paper: PMC10770257
